Paper: PMC6280843
Source: Rummagene, which extracts columns of genes from supplementary tables. Genes are given as human symbols even where the study used another organism, and not in the table's order.

Column: 40005_2017_Article_365.nxml--Formula
Caption: were applied to obtain the best fit for the results. As shown in Table **2**  Kinetic parameters for the in-vitro release of Tolmetin Sodium from different rectal hydrogel formulationsF1F2F3F4F5F6F7F8F9F10F11F12F13F14
Genes (10): ATP5PF, F10, F11, F12, F2, F3, F5, F7, F8, F9
